Paper: PMC7530535
Source: Rummagene, which extracts columns of genes from supplementary tables. Genes are given as human symbols even where the study used another organism, and not in the table's order.

Column: supplementary_table_3_ddaa175.docx-0-Gene_symbol
Caption: DDB2, DDX11, GPX4, HDAC4, KMT5B and MORC2, bringing the total overlap to 130 genes (**Supplementary Material, Table S3**)  Click here for additional data file
Genes (113): CDK9, SIN3A, AUTS2, SOX2, YY1, NCOR1, SET, PCGF2, TWIST1, MORC2, ASXL2, PAK1, SUZ12, HCFC1, TBL1XR1, UBE2A, SUPT16H, RBPJ, CREBBP, ACTB, ORC1, CHD4, HDAC8, ARID1B, MECP2, SETD5, ARID1A, ASH1L, GPX4, TRIP12, SATB2, PHIP, ASXL1, SMARCE1, TAF6, CHD3, ATRX, DNMT3A, SMARCC2, MSL3, ACTL6A, KAT6A, CTNNB1, DDX11, H1-4, ZMIZ1, MBD5, TLK2, ASXL3, KMT5B, OGT, ZNF462, SMARCA2, EED, BRPF1, TET3, TRRAP, KDM6B, RCBTB1, ADNP, CHD2, DDB2, ARID2, ZNF335, PHF8, SMARCD1, ZMYND11, H4C3, CTBP1, BRD4, BRWD3, SMAD4, SRCAP, DNMT3B, HUWE1, BCOR, CUL4B, PHF6, FMR1, BPTF, HLCS, VRK1, MCM3AP, CTCF, KDM3B, RERE, EP300, ALG13, DPF2, USP7, HDAC4, KAT6B, TCF20, CHD1, GATAD2B, TRIM37, CHD8, TAF1, PHF21A, ERCC6, HNRNPU, CHD7, BCORL1, PPM1D, KANSL1, SKI, PRMT7, ACTL6B, WAC, NIPBL, RAI1, KPNA7, MAP3K7

Column: supplementary_table_2_ddaa175.xlsx-Blad1-ABRAXAS1
Caption: collection of stringently selected chromatin readers, resulting in a collection of 872 genes (12) (**Supplementary Material, Table S2**)  Click here for additional data file
Genes (856): SYCP1, ACTL6B, DAPK3, ASF1A, CHD2, APBB1, CTCFL, SATB1, SATB2, HDAC4, PARP10, GPX4, GATAD1, SAP30L, KANSL3, UHRF2, TNP1, BAP1, PRMT5, SCMH1, MYB, RIF1, H2BC5, EID1, PAF1, H2AB2, DAXX, WDR5, SYCP3, JMJD1C, H3-4, PHF10, ZNFX1, H2BC13, BRCA1, BAZ2B, H3C15, PRDM7, RAG2, MSL3, HJURP, WDR82, H2AC4, HCFC2, USP7, KDM6B, DCAF1, ASH2L, YEATS2, TSPY2, TET2, JDP2, TDRKH, ATF2, PHF1, CENPP, DNMT3L, SMYD3, GRWD1, MCRS1, BCL6, UBE2B, HMGB3, ASXL3, PADI2, TSSK6, H2BC18, KMT5C, KMT2B, RBM14, BRDT, PER2, HMGB4, NUDT5, SNCA, CHD5, LMNA, PHF13, KDM4A, DR1, CDC45, BAHD1, H3-3A, BAZ1A, SART3, L3MBTL3, EHMT2, PHF20, CENPT, DNMT3B, DDB2, KDM4D, DTX3L, H1-7, SIRT3, HLCS, CTBP1, DPF2, MBD3L5, EZHIP, EPC2, ASXL2, CHD1L, ESR1, CENPC, SIRT7, PRKCA, AKAP1, PHF8, TAF9, OTUB1, FOXA2, JAK2, USP49, KDM6A, MYC, BCORL1, TCF7L1, PABPC1L, BRCA2, MIER1, H2BC26, SETD7, RING1, MORF4L1, RPS6KA5, CTCF, SKI, SUPT4H1, PRKAA2, MTA3, KDM2A, USP36, TET1, MBD2, NFE2, ANP32E, NR3C1, ISL1, DIDO1, H2BC3, SPTY2D1, BRD4, KDM3A, DDB1, SIRT5, PPM1D, H2BC14, BRPF1, CPA4, PPARGC1A, RAG1, TBL1Y, FLCN, HELLS, STPG4, CDKN2A, IRF4, HNRNPU, TSPYL5, BRD7, RAPGEF3, PARG, RCBTB1, KMT2D, DYDC1, NRDE2, SPI1, HMGA2, DNAJC2, SMCHD1, UBE2A, H2BC17, CHEK1, CENPL, RYBP, CENPX, NCOA1, KDM5C, SOX1, KDM4E, CAMK1, MAPK3, PCGF6, SIRT4, INO80C, JADE2, MTF2, TPR, HMGN1, MST1, HMG20A, MPHOSPH8, ATG5, TRIM66, ZBTB7A, SMYD5, TAL1, NPM2, NAP1L2, DNMT1, PHF20L1, TYW5, RBL1, PAGR1, MECOM, GTF2B, JMJD7, JMJD6, FOXP3, MIS18A, KMT5B, CHD3, BEND3, ZMYND8, PRDM14, PRKCD, SMARCD2, PRDM2, CENPS, ING4, H2BC21, SUPT16H, MYOD1, BUD23, ZNF462, SMYD4, NAA40, ING3, PHC1, INCENP, HSPBAP1, EP300, ZBTB7B, MCM3AP, C6orf89, PRDM13, IL1B, BRMS1L, SKP1, MORC4, RSF1, ATAD2B, SUPV3L1, SNAI1, SP140, FBLL1, MORC2, AUTS2, CENPN, MBD3L2B, ARID1B, BAZ1B, CENPO, HMGB1, SPHK2, PIWIL2, TADA1, TDRD10, PHB1, NPM3, RBBP4, ZMIZ1, DMAP1, ING2, HDAC5, EPOP, NIPBL, H4C7, KAT6B, CBX7, PTMA, KDM5B, DNMT3A, SMN1, RELA, RNF40, HDGFL2, CENPQ, EYA3, PAK1, PRDM15, PHF21B, HDGFL1, HMGB2, CHD4, SHPRH, ARID1A, BRD9, MSH6, EHMT1, CDY1, USP15, TAF12, ATM, ELK4, KPNA7, ERCC6, DRD1, CLOCK, PIH1D1, HMG20B, APOBEC1, PRMT2, SETD6, TRIM33, H2BC1, CHD6, PBRM1, MBD3L1, TOX, TDRD7, PRDM12, DPF1, BRCC3, CHTOP, SETDB1, H1-10, UBR2, SS18L1, SUZ12, MORC1, MBD5, SMARCC1, LEF1, SUPT3H, MYSM1, ATXN7L3, FMR1, SETDB2, INO80E, SOX2, MLLT10, UTP3, UHRF1, GFI1B, H2AX, SETD3, PER1, SFMBT2, HDAC11, BACC1, FBL, TSPYL1, MCM2, CDC73, MAPK8, MSL1, M1AP, PWWP3A, TP63, NR1H4, PYGO2, PADI4, RUVBL2, RERE, VCX, H2AJ, SFMBT1, EYA1, CENPW, ATXN7, CRTC2, PRMT6, TSPY3, H2AC14, KAT7, SETMAR, MTA2, GATAD2B, MIS18BP1, KDM5A, H2AC1, ARID4B, ITGB3BP, NAA60, NELFE, RCCD1, TAF6, AURKC, PADI3, SETD9, TRIP12, FAM50A, CCNB1, USP51, SND1, PHF3, RCOR1, TAF7, RIOX2, NAP1L5, CHD7, TBL1X, TRIM28, SAFB, PYGO1, NOS1, MTA1, CDK2, HUWE1, PCGF3, EPC1, INO80, PRDM5, TAF5L, RSBN1, H2BC12, PHF12, ZBTB1, CBX8, ZMIZ2, INTS12, DOT1L, TBL1XR1, CENPA, TADA2B, MBD3L2, KMT2C, ARID4A, CDK1, ARID2, MBD6, PRDM9, NSD2, SAP30, GCG, KDM4C, MUC1, LBR, CTR9, ARRB1, CTNNB1, SNAI2, PKN1, SUV39H2, ANP32B, PRDM6, RNF20, SP140L, YY1, ATAD2, ING5, PIWIL1, SRPK1, MBD3L3, PADI6, UBE2N, SUPT7L, NAP1L4, TCF20, RB1, SRCAP, PHF23, MIER3, TOP1, PWP1, SIRT2, KDM5D, SMARCA1, NEK11, CBX6, LEO1, BAG6, H2AZ2, RESF1, SMARCD1, CENPV, TSPY10, PRDM10, SUV39H1, MLLT3, PHF11, SUPT6H, PCGF2, LOXL2, ALG13, PARK7, SIN3B, KANSL1L, SMYD2, NSD3, TDRD9, KMT5A, AURKA, CHD8, TSPYL4, DPF3, PRDM4, LIF, TAF1, HDAC1, MRGBP, TSPY9, DPY30, ACTR8, TSPY1, TTLL12, RLF, CCNA2, PHF7, IGF2, HAT1, PAXIP1, SMARCB1, BABAM1, HMGA1, RBL2, KAT2A, BRD8, BRD2, CDAN1, KAT14, HNRNPC, KAT5, HIRA, HDAC7, MSL2, MBIP, HDAC9, RNF168, ASF1B, EP400, KANSL1, KDM8, CXXC1, COPRS, VEGFA, H2AC11, SIN3A, PHF6, ACTL6A, CENPU, KNL1, DEK, KDM3B, CENPK, MBD4, JMJD8, RNF17, MAP3K12, TET3, SMAD4, ATRX, UBE2E1, BRWD1, PPHLN1, NCOR1, CBX1, DYDC2, H2AC12, KANSL2, SIRT6, PWWP2B, EED, BRD1, DMRTC2, GATA3, WDR70, SET, UBN1, ASH1L, MACROH2A2, BMI1, CENPM, H1-8, ZCWPW2, KAT8, RNF2, RIOX1, RPS6KA4, TCF19, TSPYL6, MEAF6, USP17L2, TAF3, POLE3, CBX5, KDM1A, JADE1, ZNF304, RAI1, CHD1, PHIP, UBE2U, L3MBTL2, PHF21A, AIRE, NSD1, BRPF3, CHD9, SETD4, ACTB, H2AC7, FAM50B, MT3, CABIN1, CHAF1B, ORC1, PSIP1, PRMT8, TDRD15, CDK9, OGT, BCOR, UIMC1, NAA50, ZMYND11, IWS1, H2AZ1, EZH2, PRDM11, CHRAC1, SETD1A, SREBF1, H2BC11, TRIM37, UBR5, CENPH, RUVBL1, TRRAP, WDR5B, NAP1L1, UCN, MBD3, ACTR6, MAP1S, TDRD3, PPP5C, GATA1, SETD2, TSPY8, INO80B, RBBP5, TDRD5, SETD5, TDG, REST, CDYL, NAP1L3, ATXN3, TNP2, HDAC3, PRDM8, SIRT1, LRRK2, L3MBTL1, GTF3C4, HIRIP3, MBD1, SMARCA2, SDR16C5, AKAP8, ZNHIT1, CAMK2D, PHF14, H2AB1, ZNF451, PINK1, PRDM16, CECR2, USP22, CUL4B, H2BC10, BAHCC1, CDY2A, WBP2, CXXC4, KAT6A, MECP2, GATA2, IPO4, HR, H2AC21, RRP8, SMARCAD1, TRIM16, RBBP7, PRKD1, SSRP1, TSPYL2, MIER2, SMYD1, PPM1F, H2AC20, PWWP3B, PAXBP1, HDAC2, CBX3, HP1BP3, NPM1, SMNDC1, SMARCD3, MACROH2A1, PWWP2A, H2AC25, HASPIN, CARM1, OIP5, TLK2, IKZF1, G2E3, HDGF, JARID2, CREBBP, FBXL19, ADNP, MORF4L2, H2AP, BRMS1, TLK1, PADI1, MTHFR, KDM1B, MBD3L4, DPPA3, ZMPSTE24, AURKB, HDAC8, HMGN3, RTF1, SMARCA4, PRMT1, CXXC5, H2AC18, CDK5, SP110, ZCWPW1, JADE3, H2BW2, AICDA, BANP, TRIM24, ATF7IP, RNF8, H2BC15, H3C1, JMJD4, SOX15, MBTD1, GLYR1, SMARCC2, CBX4, PHRF1, EZH1, BAZ2A, VPS72, ENY2, ING1, EMSY, H2AC6, CHAF1A, SETSIP, KDM7A, BPTF, ZFPM1, MOS, SCML2, USP3, SUDS3, PHF19, MKI67, HSF4, NTMT1, TDRD6, CENPI, HCFC1, UBR7, AKAP8L, AEBP2, SKIC8, STK31, CDYL2, METTL4, HDAC10, TADA3, GFI1, PRKAA1, TDRD12, H1-6, NOC2L, YEATS4, SMARCA5, KAT2B, KDM2B, EYA2, MAP3K7, KDM4B, KDM4F, HMGN5, TADA2A, FOXA1, SGF29, BABAM2, ZNF335, BRD3, KMT2A, MLLT6, ACTR5, H2BW1, NASP, VRK1, HDAC6, HDGFL3, HIPK4, L3MBTL4, TAF1L, TWIST1, PCGF1, WAC, TDRD1, TAF6L, TSPY4, ELOF1, BRWD3, TP53, PSME4, EYA4, USP16, LDB1, ZNF274, SNW1, DDX11, ARB2A, RBPJ, PAX5, PCGF5, CBX2, SFPQ, H2BC9, HIF1AN, H2BC12L, FOXA3, SPIN1, PRMT7, TAF10, UTY, KMT2E, MORC3, LRWD1, PHF2, MEN1, TNRC18, PRKCB, NCOA3, PRDM1, SETD1B, ALKBH4, NUCKS1, USP21, PAX7, TASOR, SMARCE1, ASXL1, SOX9, HLTF
